Paper: PMC9939193
Gene lists read by software from the paper's tables and supplementary files (Rummagene). Names were converted to human gene symbols, whatever the organism studied; row order is not kept.

Column: CAM4-12-3313-s003.xlsx-Sheet_1-gene
Caption: the 2 donors (Figure 5A). Whole‐transcriptome analysis revealed 582 differentially expressed genes (DEGs) (Table **S1**)  Table S1  Click here for additional data file
Genes (489): DRAXIN, GZMB, NIN, TTN, PI16, SLAMF7, PPP1R14B, MYH7, BIVM-ERCC5, SIRPG, UBD, PMAIP1, ELL2, CASKIN2, GOLIM4, AZIN2, GEM, CD160, AUH, FCGR3A, TNFSF11, RTN4R, COQ2, CHEK2, IFI44L, NR5A2, CAVIN3, JADE3, YPEL1, RPL36A-HNRNPH2, CCR10, IL4R, EHD3, AK4, UNC93B1, CYS1, MAP2K6, MMS22L, GOLGA8F, NOP2, STX3, S1PR1, GJB6, RAPGEF2, FCGBP, RAB11FIP5, ASPH, RALB, DNAJC1, ARRDC3, AKT1, ANK1, CHRNA6, LMNA, IL33R, TNFSF13B, RAB3GAP1, GAS7, KCNMB4, ITGAL, KRT81, EMP1, LRRC42, MAP6, ZBTB32, NRP2, AIRE, CDCP1, TMEM178B, CYB561, DLL1, DISC1, PIP5K1B, HTATIP2, LRP12, MAOA, NEDD4L, ZNF768, CCR8, CD69, KIR2DL1, SORT1, CRACD, PTPN3, CLEC12B, OLIG3, RBPMS, AJM1, ACSS2, PLAT, CD300A, ZYX, MAL, SLC35F2, LDLRAD4, SPSB1, PPT1, CTSH, XCL2, GCNT1, DUSP1, ACVR1C, TBXAS1, TRABD2A, FLT4, NLRP3, MTHFD1L, VWA7, LYZ, RALA, HMSD, ARHGEF11, RNF19B, SLC40A1, TMPRSS3, FARS2, SPP1, PDE7A, TTYH3, PDE9A, IL17RD, FGFRL1, PTPRO, TBC1D12, SHF, MGST1, TRIM16, PTGDR, RASGRP3, EPHA4, YWHAH, LRRC2, TTC16, HYAL3, RAP1GAP2, ADGRE1, COL9A2, OR2I1, RAMP1, FREM2, BMAL2, KIR3DL2, LTA, NXPH4, ALPK3, UGCG, GJB2, NQO1, DHRS2, IL7R, PALD1, CPM, PTGER3, CD244, SLC15A2, IRX3, AFAP1, MYH6, NDRG1, TOGARAM2, IKZF3, CRIP2, NEK6, FOS, LLGL2, DUS4L, PPP2R2B, PDCD1, CLIC3, MCOLN3, ENPP6, EGR3, IL17RB, PIK3R6, ENPP2, PCDH8, SEMA7A, CRLF2, IL23R, IFNG, NCKAP1, ITM2C, NUCB2, SQSTM1, DOCK5, NTSR1, GFOD1, APOD, CLU, NT5E, KIR3DL1, DAPK1, CYTIP, LRRC37A2, FXYD5, THBS1, PEA15, ERC2, CLIC4, RHOB, KCNQ1, GAS2L1, BATF3, WARS1, NR4A2, KLRC2, TJP1, RAI1, PMCH, TRPC1, CD248, C1orf162, GTF2IRD1, VNN2, VIM, TOX2, TRPM2, RAB27B, EBI3, MIDEAS, PLCH1, BPGM, FAM81A, MYBL1, MRC2, PLCH2, COL6A5, JAG2, CD33, TIAM1, RGS3, LONRF2, CACNA1D, CCDC88A, PDE4A, KIT, NPIPB12, AKAP5, PTN, ODAPH, DNMT3B, IL18R1, TENT5C, LTB4R, SLC18B1, CNTNAP1, NSMF, AKR1C3, CHD7, SEC31B, ETV1, FRY, BTLA, LEPR, ZBTB7C, GNGT2, LTBP3, MUC4, AR, CASP9, RGS16, MYOF, DMD, SORD, SOCS2, XCL1, MAST3, MATK, NCAM1, NR4A1, ARG2, SOCS3, NELL2, PLXNA1, KLF2, GNLY, OSBPL5, ITGAX, PTGIR, MRPS6, PXYLP1, SECTM1, WNT5B, TNFRSF11A, SIX1, IFNLR1, ZFP36L1, FASLG, PECAM1, STOM, NPTX1, RNASE6, FGL2, PCSK6, N4BP3, CD7, CLN8, TYROBP, ADGRL1, PKD1, LMTK3, CD83, OSM, FOSB, KIR2DL3, KMT2D, RDH10, DNAJC12, MTCL2, FAM13A, DSEL, CLNK, KLF7, GAD1, CD55, RORB, LMO4, IL1A, RBL2, RAB31, NCF2, SLC22A17, ADGRG2, TSPAN33, NCR1, SH3PXD2A, SLC14A1, EZR, LY9, IL5, CNR2, PRPF40B, CLEC12A, NCR2, TMOD1, PLXNC1, RHEBL1, YARS1, CYP7B1, FGFR1, PMEPA1, UST, IKZF2, PIK3AP1, IL13, BTG1, COL6A1, IL18RAP, NSMCE1, SYNGR2, PAQR8, SIGLEC10, GSAP, CEMIP2, SLC16A10, DYSF, MBNL3, ADORA2A, LEF1, GPR146, NLRP6, SPNS2, MT1E, IL3RA, ASIC1, IRF8, PLA2G4C, H1-0, H2AC6, APBA1, IGFBP4, HHLA2, RIOX2, TMEM163, NMUR1, ATP1B1, MEF2D, ABCB6, NFILZ, IRX5, CCL4, PLXDC1, FOXP3, CHI3L2, PREX1, FCER1G, ALDH7A1, CCL17, CAMK1D, SEPTIN11, ALPK2, PTK2, PLXND1, IL6R, IPCEF1, CASQ1, CCL4L2, CTSL, AKT2, RHOU, OSBPL10, CDKN1A, MYB, MYO1E, BEX3, TPCN1, PLP2, MEAK7, AGRN, KRT18, APOL4, ARID5B, LRFN1, KLRC3, TMBIM1, SKIL, HELZ2, PLXNA4, EGR2, CACNA1I, ADGRA3, PLAU, CASS4, PPFIBP2, CKAP4, DENND5A, AP3M2, TMTC1, FGD4, ITGA5, DUSP4, ADCY1, KIR2DL4, CRIM1, HS1BP3, LRRC32, ARID5A, CDHR1, CCR7, TAGAP, RASGRF2, ADAMTS17, RGS18, TCF4, HBEGF, GOLGA8N, SPNS3, TREML2, TP73, ATP12A, ASPHD2, GLCCI1, PSTPIP2, KLF8, SOX4, SGK1, SLC35F3, CDH17, CHDH, NKD1, FBXW10B, PTH2R, SMPD3, CEP170B, SYTL3, SLAMF8, WFDC1, F5, CEP131, KRT86, NYNRIN, STRBP, LIN7A, COL5A2, MYC, KCNK1, SNTB2, IL2RA, TLR5, NRIP3, LAIR1, ATP10D, ABHD4, KCTD3, SLC16A6, TNFAIP2, TNFSF15, STRIP2, EGLN3
